Paper: PMC6759502
Gene lists read by software from the paper's tables and supplementary files (Rummagene). Names were converted to human gene symbols, whatever the organism studied; row order is not kept.

Column: MSB-15-e9002-s015.xlsx-rfmodel_importance_top500-Unnamed_1
Caption: being enriched near genes, while upregulated loci were enriched for the enhancer mark H3K4me1 (**Table EV14**)  Table EV14  Click here for additional data file
Genes (79): ESRRB SOX2 SIN3A GATA4 CTCF RUNX1 PHC1 TGIF1 UTF1 CTNNB1 SMAD3 NRF1 MED12 STAG1 KLF5 ZBTB2 NCAPH2 RAD21 MBD3 H2AZ1 TBP BRD2 HEXIM1 HCFC1 GATA1 TMPRSS4 KDM4B NELFA OTX2 CDK9 KDM4A TET1 EP300 TDG SUPT5H POU5F1 TRIM28 YY1 TGIF2 KMT2D MED1 ZNF384 KAT8 POLR2B NIPBL ELL3 SMC1A ARID3A BRD4 KDM2B PRDM14 ASH2L DNMT3B ZIC2 NCAPD3 NANOG KMT2B CHD4 SUZ12 RNF2 TAF3 KDM1A HDAC2 PRDM15 NR0B1 ZFP57 METTL3 HDAC1 SMC3 POLR2A DDX21 TBX3 DPPA2 BMI1 SMARCA4 SS18 STAG2 KLF4 SMAD4
